Source: Rummagene, which extracts columns of genes from supplementary tables. Genes are given as human symbols even where the study used another organism, and not in the table's order.

Genes (198): ABCF1, ABI2, ACIN1, AFTPH, AHNAK2, AIMP2, ANKRD17, ARHGAP12, ARHGAP22, ARHGAP27, ARHGAP31, ARHGAP45, ARHGAP9, ARHGEF6, ARID4A, ATG2B, ATXN2, ATXN2L, BAIAP2, BAP1, BCKDK, BCLAF1, BICRA, BLNK, BOD1L1, BRAF, BSN, BUD13, CAPZA1, CASP8, CC2D1B, CCDC86, CCNY, CD2BP2, CEP170, CFL1, CIT, CLASP2, CLASRP, CLIP1, CSTF3, CTTNBP2NL, CYBA, DAB2, DAP, DBR1, DCP1A, DIP2B, DKC1, DLGAP5, DOCK2, DOCK7, DOK3, EAF1, EIF3B, EIF3C, ELF1, ELMO1, ETV6, FBL, FMNL1, FNBP4, FYB1, G3BP1, G3BP2, GAB2, GIGYF2, GIT1, GPKOW, GPN1, GTPBP1, HDAC4, HMGN1, HNRNPA1, HNRNPD, HSP90AB1, IRF2BP2, IRF3, KIDINS220, KIF16B, KLC2, KLC4, LARP1, LARP4B, LIMA1, MAP3K7, MAPK3, MARCKS, MARCKSL1, MATR3, MAX, MCM3, MCRIP1, MINK1, MYH9, NAB2, NCK1, NCOA3, NDRG3, NECAP2, NELFE, NES, NHERF1, NKTR, NOLC1, NOP58, NUCB1, NUMA1, NUP188, NVL, PAK4, PATL1, PDLIM2, PDPK1, PGRMC1, PHACTR4, PHRF1, PIMREG, PIP5K1A, PLCL2, PLEC, PLEKHO2, PNN, POLR2A, POP1, PPIG, PPP1R10, PPP1R12A, PPP2R5A, PPP2R5D, PRCC, PRKAR1A, PRRC2A, PXN, RAB11FIP5, RALBP1, RBBP6, RBM25, RIN2, RLIM, RMDN3, ROCK1, RPRD1B, RRP15, RRP9, RSRC2, SASH1, SASH3, SCAND3, SEC16A, SETD1A, SF3B2, SH3BP5L, SKIC2, SLC16A1, SLTM, SMARCA4, SMARCC1, SNIP1, SNW1, SOD1, SPHK2, SREK1IP1, SRRM1, SRRM2, SRSF1, SRSF11, STMN1, STRIP1, STX7, SYNRG, TBC1D10B, TCEA1, TCOF1, TDP1, TERF2, THRAP3, THUMPD1, TJAP1, TLN1, TMEM176B, TNS1, TNS3, TPD52, TRA2B, TRIM28, TTLL12, U2AF2, VIM, VIPAS39, WDR33, WDR77, WIPF1, WIZ, XRN2, YJU2, ZC3H13, ZC3H18
Column: pr5002466_si_003.xlsx-LPS-Unnamed_1
Caption: pr5002466_si_003.xlsx

Genes (224): ABCF1, AFTPH, AGFG1, AHNAK2, ANKHD1, ANKRD17, AP3B1, ARFGAP2, ARFGEF2, ARHGAP12, ARHGAP22, ARHGAP30, ARHGAP9, ARID1A, ARPP19, ARRB1, ATXN2L, BAP1, BCKDK, BCLAF1, BICD2, BLNK, BLVRA, BRAF, BRD2, BUD13, CCDC86, CCNY, CD2AP, CD2BP2, CDC23, CDK12, CEP43, CLASP2, CLIP1, CLNS1A, CLTC, CPEB4, CTTNBP2NL, DAB2, DAP, DBNL, DDX21, DENND4C, DIP2B, DIS3L2, DKC1, DLGAP5, DOCK2, DOCK7, DOK3, EDC4, EEF1D, EIF4EBP1, ELF1, EMG1, ESF1, ETV6, EVL, FCHO2, FILIP1L, FMNL1, FNBP4, FYB1, G3BP1, G3BP2, GAB2, GCH1, GIGYF2, GIT1, GMIP, GMPS, GPHN, GPKOW, GPN1, GRK2, HDAC2, HIRIP3, HMGA1, HNRNPA1, HSP90AA1, HUWE1, IRF2BP2, JPT1, KDM1A, KLC4, LARP1, LARP4B, LIMA1, LRRC25, MAP3K3, MARCKS, MARCKSL1, MATR3, MAX, MCM3, MDC1, MEF2D, MINK1, MLF2, MYCBP2, MYH9, NCOA3, NCOA5, NCOR1, NDRG3, NELFE, NES, NIBAN1, NOL7, NOLC1, NOP58, NUCB1, NUFIP2, NUMA1, NUP188, NVL, OSBP, OSBPL11, PA2G4, PATL1, PDCD4, PDPK1, PGK1, PGRMC1, PLCL2, PLEC, PLEKHO2, PNN, POLR2A, PPFIBP1, PPHLN1, PPIG, PPP1R10, PPP1R12A, PPP6R1, PRKAR1A, PRKRA, PRPSAP2, PSMF1, PSTPIP1, PTK2, PTPN12, PTPN6, PUM1, PUM2, PXN, RAB11FIP5, RABEP1, RALBP1, RANBP3, RAVER1, RBBP6, RBM14, RBM15, RBM25, RIPK1, RLIM, RRP15, RRP9, RSRC2, SASH1, SASH3, SCAND3, SCNM1, SDAD1, SEC16A, SEC31A, SETD1A, SF3B2, SH3BP1, SH3PXD2B, SKIC2, SMAP2, SMARCA4, SMARCC1, SNIP1, SNRNP70, SNW1, SOD1, SON, SOWAHC, SPHK2, SPP1, SRRM1, SRRM2, SRSF1, STAC2, STAMBPL1, STEAP3, STRIP1, STRN3, STRN4, STX7, SVIL, TBC1D10B, TCEA1, TCOF1, TFPT, THRAP3, THUMPD1, TJAP1, TJP2, TLN1, TMEM176B, TNS1, TNS3, TOMM70, TPD52, TPD52L2, TRA2B, TRIM28, TTLL12, U2AF2, USO1, UTP15, VIM, VIPAS39, WIPF1, WIZ, ZBTB7A, ZC3H13, ZNF326, ZNF512B
Column: pr5002466_si_003.xlsx-P3C-Unnamed_1
Caption: pr5002466_si_003.xlsx

Genes (202): ABCF1, ABI2, ACIN1, ACLY, ADD3, AFTPH, AGFG1, AHNAK2, AP3B1, ARFGEF2, ARHGAP12, ARHGAP45, ARHGAP9, ARHGEF6, ARID1A, ARRB1, ATXN2L, BCKDK, BCLAF1, BICD2, BLNK, BRAF, CAP1, CBX5, CC2D1B, CCDC86, CCNK, CCNY, CD86, CDK12, CEP170, CLASP2, CLNS1A, CNOT4, DAB2, DDX21, DIP2B, DKC1, DNM1L, DOCK2, DOCK7, DOK3, DYNC1H1, EAF1, EIF3C, EIF4EBP1, EML3, ESF1, EVL, FCHO2, FMNL1, FYB1, G3BP2, GAB2, GBF1, GCH1, GIGYF2, GIT1, GMIP, GPHN, GPN1, GRK2, GSK3A, HDAC2, HDLBP, HIRIP3, HMGA1, HNRNPA1, HSP90AA1, HUWE1, IRF2BP2, IRF3, KIF16B, KLC4, LARP1, LARP4B, LARP7, LEO1, LIMA1, LRRC25, MAP3K7, MARCKS, MCM3, MCRIP1, MDC1, MYH9, MYL9, NCKAP5L, NCOA3, NCOA5, NDRG3, NES, NHERF1, NOLC1, NUCB1, NUMA1, NUP98, NVL, OSBP, OSBPL11, PA2G4, PDPK1, PDXDC1, PGRMC1, PIMREG, PIP5K1A, PLEC, PLEKHO2, PPFIBP1, PPIG, PPP1R10, PPP1R12A, PPP6R1, PRKAR1A, PRKCB, PRPSAP2, PTK2, PTK2B, PTPN12, PUM1, PUM2, PWP1, PXN, RAB11FIP5, RAB3IL1, RABEP1, RANBP3, RAVER1, RBBP6, RBM14, RBM15, RBM25, RIPK1, RMDN3, RPL38, RPRD1B, RPS6KA1, RPS6KC1, RRAGC, RSRC2, SASH1, SASH3, SCAND3, SCFD1, SETD1A, SF3B2, SH2B3, SH3BP1, SIK3, SKIC2, SLC16A1, SLTM, SMARCA4, SMARCC1, SNIP1, SNRNP70, SNW1, SOD1, SON, SPP1, SRP72, SRRM1, SRRM2, SRRT, SRSF1, SRSF11, SRSF2, STAC2, STAMBPL1, STK10, STK4, STMN1, STRIP1, STXBP5, SVIL, SYNRG, TANC2, TBC1D10B, TCF12, TCOF1, TFPT, THRAP3, TJP2, TMEM176B, TMF1, TNS1, TNS3, TOM1, TOMM34, TPD52, TPD52L2, TRIM28, TTLL12, U2AF2, USO1, VIM, WDR77, ZBTB7A, ZC3H13, ZC3H18, ZNF106, ZNF326
Column: pr5002466_si_003.xlsx-R848-Unnamed_1
Caption: pr5002466_si_003.xlsx

Paper: PMC4227906
